Paper: PMC5286399
Gene lists read by software from the paper's tables and supplementary files (Rummagene). Names were converted to human gene symbols, whatever the organism studied; row order is not kept.

Column: srep41723.nxml--Entry_name
Caption: software (Bio-Rad) further differentially-expressed proteins at both 2 and 5 week time intervals (Figs **3**)  Serum proteins differentially expressed 5 weeks post-surgery by 2-DE analysis in the group of CCI-saline and identified by Q-ToF LC/MSVDBPA1MAPOA1PTGDSTTRAPOE
Genes (6): APOE, TTR, AMBP, PTGDS, GC, APOA1
